Paper: PMC8907256 (part 1 of 2)
Source: Rummagene, which extracts columns of genes from supplementary tables. Genes are given as human symbols even where the study used another organism, and not in the table's order.

Column: 41598_2022_7929_MOESM4_ESM.xlsx-Ipsi_vs_Contra_Amp_Pre-Unnamed_2
Caption: oviducts evidenced protein binding as the only enriched MF shared between conditions (Supplementary Data **S3**)  Supplementary Data S3
Genes (87): AP1M1, APAF1, API5, ARHGAP35, ATG5, CABCOCO1, CAP2, CHMP2B, CHMP3, CHMP7, CORIN, CRABP2, CRIP1, DAB2IP, DHX36, DPH6, DRG2, DUSP3, EIF4A3, EIF4E3, EIF4EBP1, EIF4EBP2, EML1, FAM169A, FHIT, FLYWCH2, GALT, GPN2, GRWD1, HNRNPA1, HSPBP1, IGFBP7, INPP5B, IQSEC2, JPT1, LYPLA2, MAPK14, MVD, MYO5A, NECAP2, NOB1, NT5C3B, NTS, OSBPL3, PAPSS2, PDCL3, PLCB1, PLCD1, PPIH, PPP1CA, PPP1R11, PPP4R1, PPP6R2, PRKCA, PSME4, PTPRJ, RAB35, RAB3GAP2, RANGRF, RAP1A, RAPGEF1, RASA2, RBM8A, RILPL1, RPL11, RPS12, RPS23, S100A10, SEMA3C, SEMA4B, SIK2, SQSTM1, STAMBP, STAT6, SYPL1, TRAPPC2, TUBG1, USP16, VAMP2, VAV2, VPS28, VPS37A, VTN, WBP2, WDR19, XPO5, XRCC4

Column: 41598_2022_7929_MOESM4_ESM.xlsx-Ipsi_vs_Contra_Amp_Post-Unnamed_2
Caption: oviducts evidenced protein binding as the only enriched MF shared between conditions (Supplementary Data **S3**)  Supplementary Data S3
Genes (168): ADAP1, AFG2A, AHNAK2, AKAP9, AMBP, ANAPC1, ANKRD17, AP3B1, APAF1, ARB2A, ARMC9, ATP2B4, AVL9, BBS4, C7, CABCOCO1, CDK5, CDKN2C, CFH, CGREF1, CHMP2B, CHMP5, CHMP7, CHN2, CLIP1, COG5, COL6A1, CRIP1, CRYBG2, CTNND1, DCDC2, DDHD2, DLG2, DLG3, DMXL1, DNAAF3, DOCK5, DPH6, DSTN, DYNLT2B, EHBP1L1, EIF4EBP1, EIF4EBP2, ELMO2, FAM120C, FAM91A1, FKBP15, FOLR1, FRMD4A, FSIP1, FYCO1, G3BP2, GALT, GBF1, GDPGP1, GGA3, GGPS1, GIGYF2, GIMAP7, GNG2, HDAC4, HOMER3, IFT57, IPO13, IRF3, KIAA0513, KIF27, KPNA3, LBH, LRG1, LRRC71, LYPLA2, MADD, MAP2, MAP2K6, MAP3K5, MAP3K7, MTR, MVD, MYO18A, MYO5A, NAALADL2, NASP, NBEAL1, NECTIN2, NHSL3, NSUN2, NUB1, NUDT1, NUDT15, OTUD4, PAIP2, PARP4, PDE4DIP, PELO, PFN2, PHKA1, PIK3CA, PIK3R4, PIP4K2A, PLA2G4D, PLCB1, PLS1, POLR2C, POLR2I, PPP2R5A, PRKCB, PRRC2C, PSMG2, PSPC1, PYROXD1, RAB23, RAB35, RALGAPA2, RANBP2, RANBP3, RHOB, RMC1, RNASE4, RNF113A, RNF214, RPL36, RPS12, RSPH3, SCAMP2, SCIN, SEPSECS, SF3B3, SH3PXD2B, SIK3, SLC34A2, SNU13, SOD3, SPAG6, SRGAP2, STAP2, STRN, SUPT5H, TACC2, TARS3, TBC1D13, TBC1D24, TBK1, TFCP2, THYN1, TIMP2, TP53BP1, TRAPPC6A, TSC1, TTC21A, TTC27, UBR7, UBXN4, ULK3, UPF2, UPK3BL1, URI1, VAT1L, VCPKMT, VPS37A, VPS4A, WASHC1, WBP2, WDR11, WDR91, WWC2, YES1, ZNFX1

Column: 41598_2022_7929_MOESM4_ESM.xlsx-Ipsi_vs_Contra_Isth_Pre-Unnamed_2
Caption: oviducts evidenced protein binding as the only enriched MF shared between conditions (Supplementary Data **S3**)  Supplementary Data S3
Genes (78): ACBD7, ACYP1, AGA, AGR2, APOC3, ARL2, ARMC9, AVL9, CBX3, CHMP4C, CHMP5, CHN2, COMMD4, COMMD7, COMMD9, CTBP2, CYB5R4, DBI, DNAJB9, EIF4A3, EIF4EBP1, ELOC, F13A1, FERMT1, GGACT, GIGYF2, GPD1L, GRWD1, GSPT2, HECTD1, HK1, HSPA14, KRT5, LSM12, MANF, MIF, MYO18A, NECAP2, NFYC, NME2, NUCKS1, OSBPL2, PAIP1, PDE4D, PFN2, PLCB1, PPA2, PPP1CA, PRDX3, PRKCSH, PRPF19, PRPF31, PUS7, R3HCC1, RBM3, RHOC, RPL11, RPRD1A, RPS12, S100A10, S100A11, SAMHD1, SCAMP1, SF3A1, SOD3, SRI, SUMF2, TBC1D13, TSN, TUBG1, TXNDC12, TXNRD1, UBE2D3, UBE2V2, USP16, VAV2, WASHC1, XRN2

Column: 41598_2022_7929_MOESM4_ESM.xlsx-Ipsi_vs_Contra_Isth_Post-Unnamed_2
Caption: oviducts evidenced protein binding as the only enriched MF shared between conditions (Supplementary Data **S3**)  Supplementary Data S3
Genes (239): AACS, AAMDC, ABCE1, ABRACL, ACBD7, ACE, AGA, AGL, AGR2, AIP, AP1G2, APOA2, APOC3, ATOX1, ATP2B1, ATP6V1F, ATXN3, AVL9, BBS1, BBS5, BDH2, BROX, BTD, BZW2, C7, CABCOCO1, CALCOCO1, CAPNS1, CBFB, CBX3, CC2D1A, CDA, CDC42BPA, CHEK2, CKM, CNOT3, CNOT7, CNPY2, COG5, COG6, COG8, COMMD10, COMMD3, COMMD4, COMMD8, CSNK2B, CST3, CTNND1, CUL5, CUTA, DAPK2, DBI, DCUN1D1, DCXR, DHRS11, DNAAF3, DNAH5, DNAH6, DNAI2, DNAJB2, DNM3, DR1, DSTN, EFTUD2, EIF1AX, EIF4A3, EIF4EBP2, ELAC1, EMD, FAH, FERMT1, FERMT2, FES, FKBP1A, FOCAD, FPGT, G3BP2, GAB1, GATD1, GBF1, GBP4, GCA, GM2A, GMFG, GNAI3, GNPDA1, GON7, GRB2, GRIPAP1, GSK3B, HDDC3, HDGFL2, HECTD3, HERC4, HIP1, HMGB1, HSPA14, HSPD1, IFT56, IFT70A, IGL, JPT1, KCTD14, KIF13A, KIF6, KIFAP3, KLC3, LRP2, LSM1, LSM12, LSM5, LSM8, LYPLA2, MADD, MAGOH, MANF, MAPK13, MID1, MIF, MTOR, MTR, MTRR, MUSTN1, MVK, NAA15, NAA50, NCDN, NECAP2, NEDD8, NENF, NID1, NIT1, NME2, NRDC, NUDT15, OCLN, OCRL, OGT, OPLAH, PAAF1, PAIP2, PALD1, PASK, PDE4DIP, PDE5A, PEBP4, PFDN5, PFN2, PIK3C3, PIK3CA, PIK3R4, PLCB1, POGLUT1, POLR2B, POLR2I, POLR2J, PPA2, PPM1A, PPP1R11, PPP4C, PPP6R1, PRKAG1, PRMT5, PRPF31, PRPS1, PRPS2, PSIP1, PSMD8, PTGDS, RAB13, RABL2B, RASA1, RBM3, RBM39, REPS2, RGN, RNF123, RNF214, RPA3, RPS12, RPS21, RRM2B, RSPH3, S100A10, S100A11, S100A16, S100A4, SAMHD1, SCYL1, SDCBP, SDCBP2, SDF2L1, SEC24B, SEPSECS, SESTD1, SHFL, SLC1A4, SLC29A1, SNW1, SOD3, SOS1, SPAG6, SPAG7, SRI, STRN, THOP1, THUMPD3, TIMP2, TLN2, TRAPPC2, TRIM47, TRMT112, TSC22D1, TTC5, TTR, TXNDC12, UBA2, UBR1, UBR3, UBXN2B, UEVLD, UNC119B, URI1, USP40, VAMP2, VAMP3, VAMP8, VAPB, VAT1L, VCPKMT, VPS4A, VPS50, VPS53, VTN, WASHC1, WDR91, WWC2, WWP2, ZER1

Column: 41598_2022_7929_MOESM2_ESM.xlsx-SignalP_results-Unnamed_2
Caption: 1. A total of 3760 proteins were identified in the bovine OF (Supplementary Data **S1**)  Supplementary Data S1
Genes (311): A1BG, A2M, ACE, ADAM28, ADGRE5, ADGRL3, ADIPOQ, AEBP1, AFM, AGA, AGR2, AGR3, AGRN, AGT, AHSG, ALB, ALPL, AMBP, AMY2B, APCS, APOA1, APOA2, APOB, APOC3, APOE, APOH, APP, ARB2A, ARSA, ATP6AP1, ATP6AP2, AZGP1, B3GLCT, BCAM, BGN, BLVRA, BTD, C1QC, C1R, C1S, C2, C3, C5, C6, C7, C8A, C8B, C9, CANX, CASP7, CD109, CD55, CD5L, CD99, CDCP1, CDH2, CDH26, CDH6, CELSR2, CEMIP, CFB, CFD, CFH, CFI, CHI3L1, CHID1, CLCA1, CLU, CNPY2, CNPY3, CNTN1, COBLL1, COL12A1, COL14A1, COL6A1, COL6A3, CP, CPD, CPQ, CRB2, CRELD2, CRISP3, CRP, CRTAC1, CRYBG2, CSN1S1, CSN2, CSPG4, CST3, CST6, CTSB, CTSD, CTSL, CTSS, CXADR, DCN, DNAJB11, DNAJB9, DNAJC3, DNASE2, DOCK5, DSC2, DSG2, ECM2, EFEMP1, ELAC1, EMILIN1, ENPP5, EPCAM, ERAP1, ERBB2, ERO1A, ERO1B, ERP29, ERP44, F11R, F2, F9, FAT2, FCGBP, FCGRT, FETUB, FGA, FGB, FGG, FKBP10, FKBP2, FKBP9, FMOD, FNBP1, FOLR1, FUCA1, GAA, GAS6, GC, GLB1, GM2A, GPLD1, GPRC5C, GRP, H6PD, HEG1, HEXA, HEXB, HPSE, HPX, HSP90B1, HSPA5, HTRA1, IDS, IGF2, IGF2R, IGFBP5, IGFBP7, IGSF5, IL1RAP, ITGA2, ITGA6, ITGB1, ITGB4, ITIH1, ITIH2, ITIH4, KLKB1, KNG1, LAMA2, LAMA4, LAMB2, LAMC1, LAMC2, LBP, LCAT, LCN2, LGALS3BP, LGMN, LMAN2, LPL, LRG1, LRPAP1, LTBP1, LTF, LUM, M6PR, MANF, MATN4, MBL2, MELTF, MESD, MFGE8, MINPP1, MMP7, MSLN, MUC1, MYDGF, NAGA, NECTIN2, NENF, NID1, NPC1, NPR1, NRCAM, NT5E, NTM, NTS, NUCB1, NUCB2, OGN, OLFML2A, ORM1, OSMR, OVGP1, P4HA1, PCDH1, PCOLCE, PDIA3, PDIA4, PDIA5, PDIA6, PEBP4, PGLYRP1, PGLYRP2, PIGR, PKHD1L1, PLAT, PLG, PLOD1, PLTP, PODXL, POFUT1, POGLUT1, POGLUT3, PON1, POSTN, PPIB, PPIC, PRDX4, PRELP, PRKCSH, PROM1, PROM2, PROS1, PRXL2A, PSAP, PTGDS, PTK7, PTPRD, PTPRF, PTPRG, PTPRK, PTX3, RARRES1, RARRES2, RCN1, RCN2, RCN3, RPLP2, RPN1, SDC4, SDF2L1, SDF4, SELENOF, SEMA3C, SEMA3G, SEMA4B, SEMA4D, SERPINA1, SERPINA10, SERPINA5, SERPINA6, SERPINA7, SERPINC1, SERPINE3, SERPINF1, SERPINF2, SERPING1, SERPINH1, SERPINI1, SERPINI2, SHBG, SIL1, SMPDL3B, SNX4, SOD3, SPARC, SPARCL1, SPON1, STAT1, STRN3, SULF2, SUMF1, SUMF2, TCN2, TF, TGFBI, THBS1, TIMP2, TMED10, TMED2, TMED7, TTR, TXNDC12, TXNDC5, UBE2O, UPK3B, UPK3BL1, UTS2B, VCAN, VNN1, VTN, VWA7, WASF2

Column: 41598_2022_7929_MOESM2_ESM.xlsx-List_of_proteins_in_oviduct_EVs-List_of_proteins_identified_in_oviduct_extracellular_vesicles_oEVs
Caption: 1. A total of 3760 proteins were identified in the bovine OF (Supplementary Data **S1**)  Supplementary Data S1
Genes (1551): A1BG, A2M, AAK1, AARSD1, ABCE1, ABCF1, ABHD14B, ABI1, ABI2, ABR, ACAT1, ACE, ACLY, ACO1, ACO2, ACOT11, ACOT7, ACSL4, ACTA2, ACTB, ACTBL2, ACTG1, ACTN1, ACTN4, ACTR10, ACTR1A, ACTR1B, ACTR2, ACTR3, ACTR3B, ADD1, ADD3, ADGB, ADH5, ADIPOQ, ADRM1, AFAP1L2, AFM, AGO1, AGO2, AGR2, AGRN, AHCY, AHCYL1, AHCYL2, AHNAK, AHSG, AIDA, AIMP1, AIMP2, AK1, AK7, AK8, AK9, AKAP10, AKAP13, AKAP9, AKR1A1, AKT2, AKTIP, ALAD, ALB, ALDH16A1, ALDH1A1, ALDH1A2, ALDH1A3, ALDH2, ALDH3A2, ALDH3B1, ALDH7A1, ALDH9A1, ALDOA, ALDOB, ALDOC, ALPL, ALS2, ALYREF, AMY2B, ANAPC1, ANK3, ANKFY1, ANKHD1, ANKRD28, ANKRD44, ANKS1A, ANO6, ANPEP, ANXA1, ANXA11, ANXA2, ANXA3, ANXA4, ANXA5, ANXA6, ANXA7, ANXA8, AP1B1, AP1G1, AP1G2, AP1M1, AP1M2, AP1S1, AP2A1, AP2A2, AP2B1, AP2M1, AP3B1, AP3D1, AP3M1, AP3S1, APEX1, APIP, APOA1, APOB, APOE, APOH, APPL1, APPL2, ARAF, ARCN1, ARF3, ARF4, ARF5, ARF6, ARFGEF1, ARFGEF2, ARFIP1, ARFIP2, ARHGAP1, ARHGAP17, ARHGAP35, ARHGAP5, ARHGDIA, ARHGEF1, ARHGEF12, ARHGEF5, ARHGEF7, ARIH2, ARL1, ARL2, ARL3, ARL6, ARMC3, ARMC8, ARPC1A, ARPC1B, ARPC2, ARPC3, ARPC4, ARPC5, ARPC5L, ARRB1, ASAP2, ASNS, ATG2B, ATG7, ATIC, ATP1A1, ATP1B1, ATP2B1, ATP2B2, ATP2B4, ATP6V0D1, ATP6V1A, ATP6V1B1, ATP6V1B2, ATP6V1C1, ATP6V1D, ATP6V1E1, ATP6V1G3, ATP6V1H, ATP8B2, BAG5, BAG6, BAIAP2, BAIAP2L1, BASP1, BAX, BBS1, BBS2, BBS4, BBS5, BBS7, BBS9, BCAM, BCR, BDH2, BECN1, BICD2, BIRC6, BLMH, BLTP3B, BPNT1, BRCC3, BROX, BUB3, BZW1, BZW2, C1QC, C2CD5, C3, C5, CA2, CAB39, CACYBP, CAD, CALCOCO1, CALD1, CALR, CALU, CAMK2D, CAMK2G, CAND1, CAND2, CANX, CAP1, CAP2, CAPG, CAPN1, CAPN2, CAPN5, CAPN7, CAPNS1, CAPRIN1, CAPS, CAPSL, CAPZA1, CAPZA2, CAPZB, CARM1, CARMIL1, CASK, CAST, CAT, CAV1, CBR3, CC2D1B, CCAR2, CCDC186, CCDC22, CCDC6, CCDC91, CCDC93, CCM2, CCNY, CCT2, CCT3, CCT4, CCT5, CCT6A, CCT6B, CCT7, CCT8, CD109, CD2AP, CD55, CD5L, CD9, CDC16, CDC37, CDC42, CDC42BPA, CDC42BPB, CDC42BPG, CDH1, CDK1, CDK5RAP3, CEMIP, CETN2, CFAP20, CFAP52, CFAP57, CFAP70, CFL1, CFL2, CGN, CHID1, CHMP4B, CHMP5, CHORDC1, CIAO1, CIB1, CKAP4, CKAP5, CKB, CKM, CLIC1, CLIC2, CLIC4, CLIC5, CLINT1, CLIP1, CLTA, CLTC, CLU, CMBL, CMPK1, CNDP2, CNOT1, CNOT2, CNOT3, CNOT7, CNP, CNPY2, CNPY3, COG1, COG2, COG3, COG8, COL12A1, COL14A1, COL15A1, COL6A1, COMMD2, COMMD4, COMT, COPA, COPB1, COPB2, COPE, COPG1, COPG2, COPS2, COPS3, COPS4, COPS5, COPS6, COPS7A, COPZ1, CORO1B, CORO1C, COTL1, CPD, CPNE1, CPNE3, CPPED1, CPSF7, CRB2, CRBN, CRELD2, CRIP2, CRK, CROCC, CRYAB, CRYZ, CSDE1, CSE1L, CSK, CSN2, CSNK2A1, CSNK2A2, CSNK2B, CSRP1, CSTF2, CSTF2T, CTBP1, CTBP2, CTNNA1, CTNNA2, CTNNB1, CTNND1, CTPS1, CTSB, CTSD, CTTN, CUL1, CUL2, CUL3, CUL4B, CUL5, CYB5R3, CYFIP1, CYFIP2, CYTH2, DAPK2, DCAF11, DCAF7, DCAF8, DCDC2, DCN, DCTN1, DCTN2, DCTN4, DCUN1D1, DCXR, DDAH2, DDB1, DDX1, DDX17, DDX19A, DDX39B, DDX3X, DDX5, DDX6, DENR, DES, DGKB, DGKZ, DHRS11, DHX15, DHX30, DHX9, DIAPH1, DIAPH2, DIP2B, DLG1, DLG3, DLGAP4, DMXL1, DNAAF1, DNAAF10, DNAAF11, DNAH1, DNAH10, DNAH11, DNAH12, DNAH17, DNAH3, DNAH5, DNAH6, DNAH7, DNAI1, DNAI2, DNAJA1, DNAJA2, DNAJA4, DNAJB1, DNAJB11, DNAJB13, DNAJB6, DNAJC10, DNAJC13, DNAJC2, DNAJC3, DNAJC7, DNAL1, DNALI1, DNM1L, DNM2, DNM3, DNPEP, DOCK1, DOCK7, DOCK9, DPCD, DPP8, DPYD, DPYSL2, DPYSL3, DRC1, DRG1, DRG2, DSC2, DSG2, DSP, DSTN, DYNC1H1, DYNC1I2, DYNC1LI1, DYNC1LI2, DYNLL1, DYNLRB1, DYNLRB2, DYNLT1, DYRK1A, EDC4, EEA1, EEF1A1, EEF1A2, EEF1D, EEF1E1, EEF1G, EEF2, EFCAB7, EFHD2, EFR3A, EFTUD2, EHD1, EHD2, EHD3, EHD4, EIF2AK4, EIF2B2, EIF2B3, EIF2B4, EIF2B5, EIF2S1, EIF2S2, EIF2S3, EIF3A, EIF3B, EIF3C, EIF3D, EIF3E, EIF3F, EIF3G, EIF3H, EIF3I, EIF3J, EIF3K, EIF3L, EIF3M, EIF4A1, EIF4A2, EIF4A3, EIF4G1, EIF4G2, EIF4G3, EIF5, EIF5A, EIF5B, EIF6, ELAVL1, ELMO3, ELP3, EMD, EML1, EML3, EML4, ENAH, ENO1, ENO3, ENPP3, EPB41, EPB41L1, EPB41L2, EPB41L3, EPB41L5, EPCAM, EPHX1, EPHX2, EPN1, EPPK1, EPS15, EPS15L1, EPS8, EPS8L1, EPS8L2, ERAP1, ERC1, ERGIC1, ERO1A, ERP29, ERP44, ESD, ESRP1, ETF1, ETFA, EWSR1, EXOC1, EXOC3, EXOC4, EXOC6, EXOC6B, EXOC7, EZR, F13A1, F2, FABP3, FABP5, FAM107B, FAM120A, FAM3C, FAM91A1, FARP1, FARSA, FARSB, FASN, FBXO3, FBXW9, FERMT1, FERMT2, FGA, FGB, FGG, FH, FHL1, FKBP2, FKBP3, FKBP4, FLII, FLNA, FLNB, FLNC, FLOT1, FMR1, FN1, FN3KRP, FNTA, FOLR1, FRK, FRY, FRYL, FSD1L, FTH1, FUBP1, FUS, FXR1, G6PD, GAK, GALK1, GALM, GALNT12, GALNT7, GANAB, GAPDH, GAPDHS, GART, GBE1, GBF1, GC, GCC2, GCLM, GDA, GDI1, GDI2, GEMIN5, GFAP, GFOD2, GFPT1, GFUS, GGT1, GIPC1, GIT1, GLIPR2, GLO1, GLOD4, GLUD1, GLUL, GMDS, GMPPA, GMPPB, GMPR2, GNA11, GNA13, GNAI1, GNAI2, GNAI3, GNAQ, GNAS, GNB1, GNB2, GNE, GNG12, GNPDA1, GNPDA2, GNPNAT1, GOLGA3, GOLGA4, GOLGB1, GOLPH3, GOLPH3L, GORASP1, GPCPD1, GPD1L, GPHN, GPI, GPM6B, GPRC5C, GPS1, GRHPR, GRIPAP1, GSK3B, GSN, GSPT1, GSR, GSS, GSTM4, GSTP1, GTF2I, GTPBP1, GUK1, GYS1, H6PD, HADH, HAGH, HAT1, HBB, HDAC1, HDDC3, HDGF, HDHD2, HDLBP, HEATR5B, HEBP1, HECTD1, HECTD4, HERC4, HEXA, HEXB, HGS, HIBCH, HIF1AN, HIP1R, HK1, HMGB1, HMGB2, HMGCS1, HMGN1, HNRNPA0, HNRNPA1, HNRNPA2B1, HNRNPA3, HNRNPAB, HNRNPD, HNRNPF, HNRNPH1, HNRNPH2, HNRNPH3, HNRNPK, HNRNPL, HNRNPM, HNRNPR, HNRNPU, HNRNPUL1, HNRNPUL2, HOOK1, HOOK2, HOOK3, HPRT1, HPX, HSD17B10, HSP90AA1, HSP90AB1, HSP90B1, HSPA14, HSPA1A, HSPA2, HSPA4, HSPA4L, HSPA5, HSPA8, HSPA9, HSPB1, HSPBP1, HSPD1, HSPE1, HSPG2, HSPH1, HTATIP2, HTRA1, HTT, HUWE1, HYOU1, IDH1, IDH2, IFIT5, IFT122, IFT140, IFT172, IFT22, IFT25, IFT38, IFT46, IFT52, IFT56, IFT57, IFT74, IFT80, IFT81, IFT88, IGBP1, IGF2R, IKBKB, IKBKG, IL1RAP, ILF2, ILF3, ILK, IMPA1, IMPDH2, IPO11, IPO4, IPO5, IPO7, IPO9, IQCE, IQGAP1, IQGAP2, IQSEC2, IST1, ITCH, ITGA6, ITGB1, ITGB4, ITIH1, ITIH2, ITIH4, JUP, KATNA1, KATNB1, KCTD12, KHDRBS1, KHSRP, KIAA1217, KIF13B, KIF21A, KIF27, KIF2A, KIF3A, KIF3B, KIF5B, KIF5C, KIFAP3, KLC1, KLC4, KPNA3, KPNA4, KPNB1, KRAS, KRIT1, KRT18, KRT19, KRT24, KRT5, KRT7, KRT8, KRT80, KRT9, KTN1, L3HYPDH, LAMA2, LAMB2, LAMC1, LAMC2, LANCL1, LANCL2, LAP3, LARP1, LASP1, LDHA, LDHB, LGALS3, LHPP, LIMA1, LIN7A, LIN7C, LLGL1, LLGL2, LMAN1, LMAN2, LMNA, LMNB1, LMNB2, LPAR3, LPP, LRBA, LRPAP1, LRRC23, LRRC40, LRRC45, LRRC59, LRRC71, LRRFIP1, LRSAM1, LSM8, LTA4H, LTF, LTN1, LZTFL1, M6PR, MACF1, MAGED2, MAGOH, MAN2C1, MANF, MAP1A, MAP1B, MAP2K1, MAP2K2, MAP2K3, MAP3K5, MAP4, MAP7D3, MAPK1, MAPK14, MAPK3, MAPK8IP3, MAPK9, MAPRE1, MARCKS, MARCKSL1, MAT2A, MATR3, MCTS1, MDH1, MDH2, MELTF, MEMO1, MFGE8, MID1, MIF, MINK1, MIOS, MMS19, MON2, MSLN, MSN, MTHFD1, MTHFR, MTMR2, MTMR9, MTOR, MUC1, MUC4, MVB12A, MVP, MYCBP2, MYDGF, MYH10, MYH11, MYH14, MYH9, MYL3, MYL6, MYL9, MYLK, MYO18A, MYO1B, MYO1C, MYO1D, MYO1E, MYO5A, MYO5B, MYO6, MYO9B, MYOF, NAA10, NAALADL2, NACA, NADSYN1, NAGA, NAMPT, NANS, NAP1L1, NAP1L4, NAPA, NAPG, NAXE, NBEA, NBEAL1, NCDN, NCK1, NCKAP1, NCS1, NDRG1, NDRG2, NECAP2, NEDD4L, NEK9, NELFB, NF2, NFKB1, NFKB2, NGLY1, NHERF1, NID1, NME7, NME9, NMRK1, NMT1, NONO, NPEPL1, NPEPPS, NPLOC4, NPM1, NPTN, NRAS, NRBP1, NSF, NSFL1C, NT5C2, NT5E, NUCB1, NUCB2, NUCKS1, NUCLEOLIN, NUDC, NUDCD1, NUMA1, NUMB, NUP214, NUP93, ODAD2, ODAD4, OGT, OLA1, OPLAH, OSBP, OSBPL3, OSBPL9, OSCP1, OSMR, OTUB1, OVGP1, OXSR1, P4HA1, P4HB, PA2G4, PABPC1, PABPC4, PACSIN1, PACSIN2, PADI2, PAFAH1B1, PAICS, PAK2, PAK4, PALS1, PARK7, PARP1, PARVA, PCBP1, PCBP2, PCM1, PDCD10, PDCD4, PDCD6, PDCD6IP, PDE4DIP, PDE6D, PDIA3, PDIA4, PDIA5, PDIA6, PDLIM1, PDLIM5, PDXK, PDZK1, PEBP1, PELO, PEPD, PFKL, PFKM, PFN1, PFN2, PGAM1, PGD, PGK1, PGM1, PGM2, PGM5, PGR, PHKA1, PHKA2, PHKB, PHPT1, PI4KA, PICK1, PIGR, PIK3AP1, PIK3C3, PIK3CA, PIK3R4, PIP4K2A, PIP4K2B, PIP4K2C, PITPNA, PITPNB, PKHD1L1, PKM, PKN1, PKN2, PLAA, PLCB1, PLCD1, PLCG2, PLEC, PLS1, PLS3, PLXNB2, PNP, PODXL, POLR2B, POSTN, PPA1, PPFIBP2, PPIA, PPIB, PPL, PPM1B, PPME1, PPP1CB, PPP1R12A, PPP1R16A, PPP1R21, PPP1R7, PPP2CA, PPP2R1A, PPP2R1B, PPP2R2A, PPP2R5A, PPP2R5D, PPP2R5E, PPP4R1, PPP5C, PPP6C, PPP6R3, PRDX1, PRDX2, PRDX4, PRDX6, PREP, PRKAA1, PRKAB1, PRKACA, PRKACB, PRKAG1, PRKAR1A, PRKAR2A, PRKAR2B, PRKCA, PRKCD, PRKCI, PRKD2, PRMT1, PRMT5, PROM1, PRPF8, PRPS1, PRPS2, PRPSAP1, PRPSAP2, PRRC1, PSAT1, PSMA1, PSMA3, PSMA4, PSMA5, PSMA6, PSMA7, PSMB1, PSMB3, PSMB5, PSMB6, PSMB7, PSMC1, PSMC2, PSMC3, PSMC4, PSMC5, PSMC6, PSMD1, PSMD11, PSMD12, PSMD13, PSMD14, PSMD2, PSMD3, PSMD4, PSMD6, PSMD7, PSMD8, PSME1, PSME2, PSME4, PSPH, PTBP1, PTGES3, PTK2, PTK2B, PTK7, PTPN11, PTPN13, PTPN23, PTPN6, PTPRF, PTPRJ, PURA, PWP1, PYGB, PYGL, QDPR, QSOX1, RAB10, RAB11B, RAB13, RAB14, RAB18, RAB1A, RAB1B, RAB21, RAB23, RAB27B, RAB2A, RAB2B, RAB34, RAB35, RAB3A, RAB3GAP1, RAB4B, RAB5A, RAB5B, RAB5C, RAB6A, RAB7A, RAB8A, RAB8B, RABEP1, RABGAP1, RABGEF1, RABGGTA, RAC1, RAD50, RAE1, RAI14, RALA, RALGAPA2, RALGAPB, RAN, RANBP10, RANBP9, RAP1A, RAP1B, RAP1GAP, RAP2B, RAP2C, RARRES1, RBBP7, RBM47, RBP1, RDX, RELA, REPS1, REXO2, RHOA, RHOC, RHOG, RICTOR, RNF31, RNH1, RNPEP, ROCK1, ROCK2, ROPN1L, RPAP3, RPL10, RPL10A, RPL11, RPL12, RPL13, RPL13A, RPL14, RPL17, RPL18, RPL18A, RPL19, RPL21, RPL23, RPL24, RPL27, RPL27A, RPL28, RPL3, RPL30, RPL36, RPL4, RPL5, RPL6, RPL7A, RPL8, RPLP0, RPS11, RPS13, RPS14, RPS15, RPS15A, RPS16, RPS17, RPS18, RPS2, RPS20, RPS23, RPS27A, RPS3, RPS3A, RPS5, RPS6, RPS6KA1, RPS6KA3, RPS7, RPS8, RPS9, RPSA, RPTOR, RRAS, RRAS2, RRM1, RSPH3, RSPH4A, RSU1, RTCA, RTCB, RTN4, RUFY1, RUFY3, RUVBL1, RUVBL2, S100A10, S100A11, S100A14, S100A16, S100A4, SAR1A, SBDS, SCAMP1, SCAMP2, SCAMP3, SCFD1, SCIN, SDCBP, SEC13, SEC14L3, SEC22B, SEC23A, SEC23IP, SEC24A, SEC24B, SEC24C, SEC24D, SEC31A, SELENBP1, SERBP1, SERPINH1, SF3B1, SF3B3, SH3BGRL2, SH3BP4, SH3GL1, SH3PXD2B, SKIC2, SKIC3, SKIC8, SLC29A1, SLC31A1, SLC44A1, SLC44A4, SLC5A1, SLC6A8, SMAD4, SMC1A, SMC2, SMC3, SMC4, SMG1, SMS, SNAP23, SND1, SNRNP200, SNRPD2, SNRPD3, SNX1, SNX2, SNX27, SNX5, SNX6, SNX9, SORT1, SPAG1, SPAG6, SPAG9, SPTAN1, SPTBN1, SRGAP2, SRI, SRP54, SRP68, SRP72, SRPK1, SSH3, ST13, STAM2, STAMBP, STAT1, STAT3, STAT5B, STIP1, STK10, STK24, STK36, STK39, STK4, STOM, STRADA, STRAP, STRIP1, STRN, STRN3, STUB1, STX12, STX2, STX3, STX7, STXBP1, STXBP2, STXBP3, SWAP70, SYNCRIP, SYNE2, TACC2, TAGLN2, TALDO1, TAOK1, TAOK3, TARBP1, TARDBP, TBC1D1, TBC1D10A, TBC1D23, TBC1D4, TBC1D5, TBC1D8B, TBCD, TBCK, TBK1, TBL1XR1, TCP1, TES, TF, TFCP2, TFG, TGM2, TIPRL, TJP2, TKT, TLN1, TLN2, TMC4, TMED10, TMED2, TMED7, TNFAIP8, TNPO1, TNPO2, TNPO3, TOM1, TPD52L2, TPI1, TPM3, TPP2, TPPP3, TRAF6, TRAPPC11, TRAPPC4, TRAPPC6B, TRAPPC8, TRIM25, TRIOBP, TRIP11, TRIP12, TSC1, TSC2, TSG101, TSLIG3A, TSN, TTC21A, TTC21B, TTC8, TTLL12, TUBA4A, TUBB4B, TUBG1, TUBGCP3, TWF1, TWF2, TXLNA, TXN, TXNDC5, TXNL1, UAP1, UBA1, UBA6, UBE2L3, UBE2M, UBE2Z, UBE3C, UBLCP1, UBR1, UBR2, UBR4, UCHL5, UGDH, UMPS, UNC45A, UPF1, UPF2, UPK1B, UPRT, USO1, USP14, USP15, USP19, USP24, USP47, USP5, USP7, USP9X, UTRN, VAMP3, VASP, VAT1, VBP1, VCAN, VCL, VCP, VCPIP1, VPS11, VPS13C, VPS16, VPS18, VPS26A, VPS26B, VPS29, VPS33B, VPS35, VPS36, VPS4A, VPS4B, VPS51, VPS52, VWA7, WDR1, WDR11, WDR19, WDR26, WDR35, WDR37, WDR47, WDR48, WDR54, WDR91, XPNPEP1, XPO1, XPO5, XPO7, XRCC5, YBX1, YES1, YKT6, YPEL5, YWHAB, YWHAE, YWHAG, YWHAH, YWHAQ, YWHAZ, ZFYVE16, ZMYND10, ZNFX1, ZW10, ZZEF1

Column: 41598_2022_7929_MOESM2_ESM.xlsx-List_of_proteins_in_oviduct_EVs-Unnamed_1
Caption: 1. A total of 3760 proteins were identified in the bovine OF (Supplementary Data **S1**)  Supplementary Data S1
Genes (314): A2M, AARS1, ABHD14B, ACE, ACTBL2, ACTN4, ACTR1A, AGRN, AHNAK, AIMP1, AK1, AK7, ALB, ALDH1A1, ALDH3B1, ALDOA, ANPEP, ANXA1, ANXA11, ANXA2, ANXA3, ANXA4, ANXA5, ANXA7, ANXA8, AP2B1, APOH, AQP5, ARF4, ATIC, ATP1A1, ATP2B1, ATP2B2, ATP5F1A, ATP5F1B, ATP5PD, BAIAP2, BASP1, C3, C6orf132, CAP1, CAPN1, CAPN5, CAPS, CAPZA1, CCT4, CCT7, CCT8, CD109, CD46, CD9, CDC42, CDK14, CFL1, CHMP4B, CIB1, CKB, CKMT1B, CLIC1, CLIC4, CLTA, CLTC, CLU, CNDP2, CPNE1, CPNE3, CRB2, CRIP2, CRYAB, CSRP1, CTNNA1, CYFIP1, DCXR, DDX17, DGKB, DMBT1, DPYSL3, DRC5, DSTN, DYNC1H1, DYNC1I2, DYNC1LI1, EEF1A1, EEF2, EHD1, EHD4, EIF4A2, EIF5A, ENO1, ENPP3, EPCAM, EPHX2, EPS8L1, EPS8L2, EZR, FASN, FBXW9, FGA, FGB, FGFR2, FGG, FHL1, FKBP4, FLNA, FLNB, FLNC, FN1, GAPDH, GDI2, GGT1, GLIPR2, GNA11, GNAI2, GNAI3, GNAQ, GNAS, GNB1, GNB2, GPRC5A, GPRC5C, GSN, GSTP1, HBA2, HBB, HNRNPK, HSP90AA1, HSP90AB1, HSP90B1, HSPA1A, HSPA4, HSPA4L, HSPA5, HSPA8, HSPA9, HSPB1, HSPD1, HSPE1, HSPG2, IDH1, IGL, IGLL1, IQGAP1, ITGA3, ITGA6, ITGB1, ITGB4, KIF13B, LASP1, LDHA, LGALS1, LGALS3, LLGL1, LLGL2, LRBA, LRRFIP1, LY6G6C, MAP4, MARCKSL1, MDH2, MFGE8, MIF, MSLN, MSN, MTHFD1, MUC1, MUC16, MUC4, MVP, MYH14, MYH9, MYO10, MYO1B, MYO1C, MYO1D, MYO6, MYOF, NAPG, NDRG1, NHERF1, NIBAN2, NME9, NPTN, NSFL1C, NT5E, NUDC, OSCP1, OVGP1, PABPC1, PARK7, PCBP1, PDCD6IP, PDIA3, PDIA6, PDLIM1, PDLIM5, PDXK, PEBP1, PFN2, PGAM4, PGD, PGK1, PGRMC2, PHB1, PI4KA, PKM, PLEC, PODXL, PPIA, PPL, PPP1R16A, PRDX1, PRDX2, PRDX6, PROM1, PRPS2, PRSS3, PSMC4, PVR, PYCR3, RAB11B, RAB1A, RAB5C, RAB7A, RAC1, RALA, RAP1B, RARRES1, RNH1, RNPEP, ROPN1L, RPL11, RPL12, RPL13, RPL14, RPL18, RPL18A, RPL19, RPL27A, RPL3, RPL4, RPL6, RPL7A, RPL7L1, RPL8, RPLP0, RPS17, RPS3, RPS4X, RPS5, RPS6, RPS7, RPS8, RPSA, RSPH4A, RUVBL1, RUVBL2, S100A11, S100A14, S100A16, S100A4, SCAMP1, SCIN, SDCBP, SEC14L3, SEC23IP, SEC31A, SELENBP1, SLC25A5, SLC29A1, SLC2A1, SLC44A1, SLC44A2, SLC44A4, SLC4A1, SNAP23, SPAG1, SPTBN1, SRC, SRI, ST13, STOM, STX3, STXBP1, STXBP2, SYTL1, TAGLN2, TALDO1, TF, TGM1, TGM2, TKT, TLN1, TMC4, TPI1, TPPP3, TPRN, TUBA1A, TUBB4B, TXN, UBA1, UBC, UBR4, UPK1B, UPK3BL1, VASP, VCP, VDAC1, VDAC2, VPS4B, VWA7, WDR54, YBX1, YWHAQ, YWHAZ
